Paper: PMC6727527
Gene lists read by software from the paper's tables and supplementary files (Rummagene). Names were converted to human gene symbols, whatever the organism studied; row order is not kept.

Column: fimmu-10-02072.nxml--Gene
Caption: performed using SYBR Green I in BioRad i-Cycler (BioRad, Hercules, CA) with specific primers (**Table 1**)  Sequence, amplicon size, and melting temperature for each set of primers used for quantitative PCR of CD35, CD46, CD55, and CD59. GAPDH was used as the normalizing geneGAPDHCD35CD46CD55CD59
Genes (5): CD59, CD46, CR1, GAPDH, CD55
